Paper: PMC13529521 (part 2 of 2)
Source: Rummagene, which extracts columns of genes from supplementary tables. Genes are given as human symbols even where the study used another organism, and not in the table's order.

Column: DataSheet1.pdf-445-MND1
Genes (17): ARSG, MGAT4B, TBC1D10B, TSSK3, PRLHR, PPP1R42, EXOC3, LCAT, STK24, RNPEPL1, MPP2, PRAMEF18, GNGT1, PPM1E, IMPG1, PITPNM2, PPP1R18

Column: DataSheet1.pdf-446-LOC100506422
Genes (21): STS, ACTMAP, MMRN1, SLC38A7, THSD4, MORC1, CDC42, INTS1, SIPA1, ZNF777, TBXA2R, HDHD3, NPRL3, MELK, PYGB, TOM1L1, MRPS11, TTC6, P4HA2, NRP1, CHCHD10

Column: Table2.xlsx-A_T_cells_CCL20-Gene_Symbol
Genes (311): DNTT, TCF4, ZNF785, SPAG1, EBF3, OMG, H3C2, STARD6, CDRT15L2, LRRC38, OR4C12, MYH15, CASKIN1, EIF2B2, NPY2R, QRICH1, CLUL1, S100A14, ITIH3, BAIAP2L2, CHST14, SLC25A25, ZNF546, FAM184A, OR5AU1, PHKA2, OR5T2, OR1J2, ACKR2, ANKRD53, DPT, OR8H3, GLI1, USP17L10, HPCAL4, ANKRD34C, LIMCH1, RLN1, TIMM29, BAG1, GABRA1, ELF5, CENPA, CLCA2, GPC5, RGPD3, RAPGEF2, CXCL13, BCL2L14, CHCHD10, CA13, SH3RF3, KCNH1, KCNU1, MEIS1, HS3ST4, NUDT16L1, PAX2, CYP2A7, COA5, THAP9, YEATS2, KHDC3L, MYH11, WDR93, TRIM62, SAMD10, DNAJB7, DTL, CAP2, KRT27, KRT10, TBXA2R, SCG3, RNF222, RSPO1, DRP2, HHAT, RAC3, C2orf42, ANLN, PCDHB3, LRGUK, COBL, CABYR, IFNA14, PAK3, TRIM66, S100A5, SPRR2B, DKK2, PHACTR3, CYLC1, CERS4, CDC42EP3, C1orf53, SNRPC, CDH20, OR1K1, ANKRD35, TLCD3B, IFTAP, MMP24, POMGNT1, CST8, HPR, PTPRQ, SERPINC1, RFX3, CCDC198, ACTMAP, GCC1, OR10J4, SMCHD1, POGZ, GUCY1A2, GEMIN7, UBE2S, PDCD6, RHBDD3, PNMA5, MN1, TMEM37, CCDC191, PTCD2, KRTAP10-10, ADAM11, SH3TC2, IGSF3, KRTAP20-3, SPATA6, SELENBP1, CHRM5, LAMC2, MICAL3, LRIG1, SAG, WDR24, SERPINB10, FBXL7, RYR3, GPT2, LRRTM4, FIGLA, CHCT1, RFPL4B, COL23A1, PDE4D, CYP2J2, MND1, ARMC3, SLAMF6, IGFL3, ZNF660, KCNS1, DEFB119, ZNF878, NPAP1, NBAS, ASB15, G6PC1, KRTAP5-10, ZNF462, HS3ST3A1, ENOX1, GFRA3, TXNDC2, PARPBP, UBXN10, ZNF586, CLRN2, ADAMTS1, RGS7, TADA2B, CSTL1, PRSS53, FAM131C, RCC1L, RBMXL2, FANCD2OS, SYNPR, GABRA5, CYP2C9, ZBTB45, CDH7, TTC6, IL20, CCDC15, GAR1, PSMA8, SCFD1, POTEF, DIPK2B, CCDC18, OR6A2, ZC3H12B, MEST, DBX2, CFAP299, MYO1G, KAT2B, CELSR2, TP53TG5, ISLR, CPXM2, RPP25, SNRPD2, CYP2C19, ABHD3, MIA2, KLHL18, PIF1, FMO5, APCDD1L, FEZ2, ITGB6, OR5M3, DDX49, GJB3, CLCNKB, FGF7, DUSP23, BMX, BMP10, TAS2R38, GALNT8, ACKR5, DYNLT4, HS3ST5, CFAP184, TBC1D10B, OR5D14, CPN1, SELENOM, HADHA, GOSR2, FAM217B, MPP2, P4HA2, REP15, PGM5, SLC12A3, PRAMEF2, GSDMA, NNMT, ZNF707, HOXC8, SPATA46, DDAH1, SPRR2G, TRIM64B, CEP55, SRF, TMPRSS11F, HES5, DEFB116, IBSP, RIN1, RNF113B, OR13C2, VSNL1, NTSR1, LYPD1, SPACA7, DET1, LCN2, SLC16A1, TSACC, NMUR1, KRT6B, ZNF469, MORC1, CHN2, DNAI4, AURKA, ARHGEF10, CREG2, CCDC138, FLOT2, CIMAP3, ATP7B, PTTG1, SPATA31F3, SEMA6D, GPX3, ZNF646, TEX36, UBE2V2, ATP6V1D, RASSF1, TMOD2, MYOZ1, ITIH1, MOXD1, IFT122, OCM, SCN3A, IL15, C10orf90, USP17L19, TMEM191B, CNIH3, NEBL, ERVMER34-1, CARNS1, DPYSL5, LRRC34, CDKL2, OR5D16, MYH9, TCP11

Column: Table2.xlsx-B_T_cells_CXCL8-Gene_Symbol
Genes (198): TMEM17, OR8B12, LAPTM4A, LUM, MISO1, EBF3, CLDN10, KRTAP4-2, CATSPERH, PDZD2, LRRD1, ZNF660, SHROOM3, OR5M3, KCNQ5, OR52A1, INPP5D, ACKR4, ZNF160, HADHA, S100A7, NTAQ1, TLX2, KRTAP1-5, EVX2, SPANXN5, ATP4A, GFRA3, KIF1A, ST8SIA3, PRLHR, DLK1, RIN1, USF1, DPYSL5, MCF2L, ATP11A, MS4A5, CSRP2, PCDHB10, PDZRN4, HP, CIMAP3, THADA, PARPBP, DEFB119, ZNF468, CGN, FOSB, H1-6, NPAP1, TSPY2, TAGLN3, TAS2R7, PIP5K1C, TDRD10, MUC19, GCKR, CIMIP6, KRTAP20-3, FLNA, PNMA8A, LYL1, NR2E3, KRTAP4-3, MMRN1, GRB7, PREX2, FEZF1, ARSF, RFX3, PRAMEF18, HMGXB3, NKAIN2, CCDC102B, GPT2, LRRIQ4, PLA2G4D, PCDHB6, DOC2A, JRK, ZNF136, NPY2R, ODAD2, SNX18, EPYC, DDX51, MYL7, MIA2, EIF3E, ADAM18, SACK1D, PPIC, MOGAT1, ZNF114, SIGLEC11, SAG, DYNLT4, IFT74, PLAC1, MELK, OR5T2, CHCHD10, MIER2, ARL13A, CETP, GABRA1, ZNF546, DSPP, FBXO27, ZDHHC3, OGN, ANKRD53, POLE, FAM227A, NUP133, KAT2B, CTNNA2, ARHGAP23, PRAMEF2, PAH, CASP10, IMPG1, PRAMEF19, GABRP, SMIM19, CYB5D2, CFAP184, ATG16L1, ESPNL, MAPK11, CYP4F11, PSKH2, PGAM1, OR10V1, CLIP3, MPP2, GPR3, CYP4A22, TMSB15B, SLC2A12, TIMM29, ARMC3, HNRNPF, GLB1L3, TICAM1, PIH1D2, KRTAP10-3, IGSF3, C10orf90, LBX2, ITSN1, KCNU1, TP53BP1, KATNAL2, CETN3, RHBDD3, SLC25A25, PPP2R3B, TMOD2, CABP4, CCDC70, AKAP4, MMAB, KIF15, OSR2, MORC1, ZNF676, SIPA1, DENND2A, C9, POGZ, GUCY2F, WDR1, CLCNKA, MYBPH, DNAJC24, DRP2, KRTAP23-1, SYT15, SPACA7, ATP10A, RNF123, GHR, TSPY8, TTC6, MFAP5, TUBA4B, MAGEE2, EXTL3, FAM9A, APIP, PDSS1, PHACTR3, NUDT16L1, MYL3, RNF133, KIF4B

Column: Table2.xlsx-C_T_cells_IL-32-Gene_Symbol
Genes (213): PLCD1, RAC3, TGM4, GYPA, GPRC5C, PAPLN, TSPO2, C16orf86, SIL1, BAG1, AKNAD1, PRB3, SLC9A4, EVX2, TADA2B, MSS51, SPNS2, ZNF285, AFF3, DAXX, CFAP184, ALPK3, CREG2, IL15, CRYBA4, H1-6, ISLR, ENOX1, MAL2, PRLHR, SLC35F4, TRIM64B, NMUR1, LGSN, YEATS2, PDE4C, AGR3, FOXC2, OR2C1, COBL, HAO1, PRSS23, KCNJ10, SKIC2, ANKRD53, KRTAP20-3, DISP2, POLR3F, CYP4Z1, SORBS2, NKX2-6, LARP7, MYLK4, OR5AS1, TTC29, PDPN, ACSS3, PCBD2, ASB4, SPACA7, KIF12, MIA2, THBS4, ATP6V1C2, OR8G1, NR2E3, KRTAP4-3, STYK1, TMIGD1, CDH4, PPA2, GCC1, SYCP1, ATPAF2, ANKRD34C, RBFOX1, ABCG5, C1QL1, AP1M2, CDKL5, CELF3, OR1J2, DYNAP, NEURL2, SH3TC2, OR8D2, DKK2, CES4A, MXRA5, GPT2, LRCH4, SLC5A4, DEFB1, CYB561, SEC61A1, SAG, WNT4, PGM5, ZNF780A, UNC50, LMO3, ARHGAP29, OR5T2, MAP2K5, SCGB2A2, SCG3, PCDHB6, CRYBG2, PRKACG, GPR33, KCNJ13, BPI, OR5D14, FAM222A, PPM1E, OR52A1, LAMA2, SPTBN4, C4orf36, CNMD, CATSPERH, TUBGCP3, EBF3, ARFGAP3, LARGE1, C1orf105, HTR3E, CNTNAP5, TIMM29, MPP2, CSRNP3, HOXB6, CCT6B, LRIG1, KIF4B, SNX18, ADAM8, FEZF1, POGZ, SUN3, FLRT3, MORC1, GPR137C, SOX12, GPX3, KMT5A, MISO1, CETN3, GOLGA6B, NUF2, EPHA3, HCN3, PI15, GARIN5A, C10orf90, LRRIQ1, GRID2, JRK, DNAH11, C1orf53, SP8, DRC7, GAS6, SOX30, ZNF660, DUX4, TMEM169, FIGLA, ACVRL1, DDIT4L, OR4D1, USP17L10, TPRG1, TRABD2B, DUS3L, DEFB119, ARPP21, DDX51, TCERG1, NTRK3, FBXO27, MRPS15, PPM1J, FCN2, NTN5, SLC26A4, BTNL8, SERTAD4, KATNAL2, AK4, TEAD2, ASCL5, BPIFC, SWT1, BCL2L14, FBN3, PNMA5, PER2, HMBS, PNMA2, DHX35, MS4A13, LIPJ, CYP4F3, GALNT9, PTPRN2, OR5AU1, MINDY1, SCML2, PSG11, ATP11A, HMGXB3, ACKR2

Column: Table2.xlsx-D_T_cells_IL-15-Gene_Symbol
Genes (475): NANOS1, TP53TG3D, PCDHB3, DNAJC24, USP2, SPRR2D, ARK2N, NQO1, MTHFD1, CLVS2, FAM229B, BHLHE40, LINGO3, TNF, DNALI1, SPRR4, MRPL14, MDFIC, OSR2, MYBL1, CDC42, TRAPPC4, IL2RA, SLC4A3, PRLHR, SULT1C4, BAG1, HDAC7, CCDC15, LARGE1, GPR171, PUS1, ELP4, GBP5, GNG4, B4GALT5, NRP1, NSG2, NMUR1, CYP3A43, SACK1D, CAMK2A, ALPK2, OR1J2, ENDOG, WNT4, ANK1, HDAC4, GALNT8, PPP2CB, HP, FCAMR, ACKR2, ZPLD1, CKMT1A, INPP4B, TXN, POLD2, RPP25, MECOM, FOXP3, BCL2, LPIN2, DCPS, LRIT2, FRRS1L, GTF3C3, DENND2D, PDPN, GNPTAB, SNED1, TSPO2, ASCL5, KPNA2, AURKA, SNRPF, EBF3, OCEL1, CYP2C19, CPOX, IPO4, RALB, PHTF2, VPS11, OR8D4, TNFSF8, RNF133, KAT2B, PTPRN2, PDE4D, CDKL2, TTLL8, TANK, KRTAP20-4, FBXL2, METTL1, LYRM4, FSIP2, ATG9B, IL1R1, BHMT, MINDY1, PRDM1, ACSS2, FEZF1, SRPX, CYP4F3, CST2, TCTN2, SBK2, PTPRQ, LBX2, VIL1, TP53TG3C, SOCS1, THOC6, STAT1, JAZF1, TSSK3, SPMIP11, SIPA1, CR1L, ARPP21, SLC8A3, ZP2, DYRK1B, DEFB119, CYB5D2, TRIM64B, HNRNPF, NOL4, COBL, DNAJC15, CYP2J2, REXO4, CNGA2, USP17L10, RNF144A, HPR, MUC4, CREM, BPGM, RCN1, SOCS2, KDM8, SPATA31F3, PEBP1, SLC30A8, HIVEP1, TSACC, ITGA8, DUS3L, OR8B8, SLC26A3, DCST1, MB21D2, GALNT1, PRDM5, PANX1, FCRL4, RAC3, SEMA6D, BSCL2, INPP5D, CDK6, SF3B2, PRDX6, ALK, AGBL3, C1orf53, DRC7, BYSL, RGL3, LRIG1, KLK3, SPRR2G, TMIGD1, NOXRED1, GPT2, WDR3, SH3TC2, DUSP5, GTF3C5, TAGLN3, VIPR1, TMEM200A, HOXB6, SPON1, TPRG1, LENG9, CCDC138, FOXD2, TTPA, PPIL1, ZNF511, DENND2B, TIMM29, C1QTNF6, MYOZ1, TAF5L, OR2C1, RPS6KA1, PITPNM2, KNL1, ITGA4, EIF3I, TRMT10A, RCAN2, ASB15, EML3, PSTPIP2, PHTF1, SLC39A14, ZDHHC22, CABIN1, NOG, TMSB10, MMRN1, ARFGAP3, SURF4, TUBA4B, XRN2, PIP, PAICS, C19orf67, COMMD7, ZC2HC1A, OR5T2, GUK1, PARPBP, SLITRK4, EYA2, ZNF688, MYO1G, WARS1, SPACA9, SLC7A14, PPP1R14B, ZNF267, PLA2G12B, PACS1, ABCA12, CATSPERH, POU2AF3, UPP1, CRELD2, IRF1, ADPRHL1, VPS26B, MXRA5, SPATA1, OR6V1, FLT3LG, TNFRSF4, TGFBR3L, C1QL1, PSMD14, KIF18B, SCFD2, IL32, ENPP3, HYOU1, TCP11, ZNF891, COL4A6, OR5H1, CRYBG2, SEPTIN1, TNFRSF9, BAIAP2L1, CD80, C19orf12, KCNQ5, CLASRP, ZBTB8B, PFAS, FAM131A, MICOS13, CARS1, KCNK17, TTC6, FERRY3, HADHA, IGF2BP1, LYSMD4, DCTPP1, SAMD8, KLRG2, WFDC5, POTEB, PIM1, PCED1B, KCNU1, COL23A1, TAS2R7, PLA2G2D, MUC2, PPP1R17, SLC27A2, EAF1, PRIM2, DPT, IER5, DTL, TMEM44, OR8G1, PRAMEF18, DYNC1I1, TM4SF4, APOL6, CEACAM5, BSPH1, BBS4, IL15, AP3M2, KIF4B, MIER2, TMEM89, MICAL3, SHANK3, UQCC2, GHR, SNX32, ITPR3, CR2, KRTAP5-5, ENO1, PIGV, CYP2A7, PRLH, ACTL7A, DNAH5, FUT5, GPA33, OR5D14, PPA2, HSPE1, FBLN5, OR51B4, OR2L2, BCL2L1, TMEM163, ITGA5, IL17F, TEKT3, ZNF546, SEC61B, SOX30, OTOR, ARHGEF3, FSD1L, TSC22D1, ALKAL2, ZBED11, GABRP, PAX2, LTA, COL4A1, CPXM2, RGS1, RNF157, TP53TG5, CPN2, ARHGEF10, GRIA1, ABCF2, CIAO2B, SEC61A1, GBP1, PFKP, KIAA0040, APRT, PCDHB1, CES4A, CRYGC, PURA, B4GALT6, ACACB, SH3BP5, MANF, CD274, ZNF646, BACH2, ABCD1, ANGPTL5, MYEOV, LHX5, GLB1L2, IRF4, GBP4, CACNA1I, MMD, FEN1, CDH20, CISH, YEATS2, CEACAM1, UNC5B, OR52A1, MND1, COL24A1, KRT17, IRAG1, EVI5, MORC1, TRAFD1, WHRN, TK1, SLC26A8, SLC8B1, CDH4, POLA1, FBXW8, NPY2R, PTPRS, EFHB, RFX4, APOL1, AGGF1, BCL2L14, TAFA1, OR4S2, GDPD3, S100A7, SPACA7, APOL2, PRMT1, PGAP1, TRIM48, CDH7, CCDC137, MED27, PSMC1, CT55, PCGF5, CLUL1, TLCD3B, SCFD1, RBM15B, DYNC2LI1, MCOLN3, PRDX1, SPACA1, TXNDC2, CFAP100, MXRA8, GPR156, CCT5, UBXN10, CKMT2, PTGER2, PAH, SOX5, SLC2A7, IKZF4, SMC6, ZNF133, GDAP1L1, SIRT3, HPGD, TCEAL5, LTBP3, VDAC1, PMCH, OR13C4, DMP1, RAP2A, TTLL6, PPP1R42, CXCL9, LUM, PRSS35, MAMDC4, CCP110, OR2M7

Column: Table2.xlsx-E_T_cells_CCL20_IL-15-Gene_Symbol
Genes (396): PDIA6, FOXP3, LARP6, NAA15, ACTRT1, OR2A25, FANCD2OS, SPANXN5, APOL6, PPIL1, RFLNA, EMC7, MYO1G, OR10A3, CARTPT, RIMS2, HMBS, IRGQ, AURKA, MB21D2, MIA2, BSCL2, MCOLN3, GABRA1, GCHFR, BIRC7, SOCS1, MAVS, HS3ST3A1, SLC12A5, KCNK5, PCBD2, TMC7, CIDEB, HDAC5, RNF157, GSC, NECAB2, S100A14, TRERF1, SCFD1, SLC8B1, PSMB8, OR5D14, CEP126, MPP2, OSBPL7, TPRG1, PEX5L, RAD9A, PRDM1, RCN1, COL24A1, CES4A, ADPRHL1, CASP7, PDCD5, GLS2, TOP2A, NUAK2, SPACA7, PPFIA1, PGAP1, GAB3, KIAA0040, SNX10, GBP1, C12orf56, FBXO27, PCGF5, SNRPC, ANGPTL5, BCL2, TTC6, AP3M2, IL17F, GNG4, DENND2D, CD274, ACKR2, OSBPL6, SELENOM, C1GALT1C1, SOCS2, CACNA1I, NECTIN1, OR5AK2, TRAFD1, GRAMD1A, GPD2, MELK, PRR13, TCF4, EEIG1, CYB561D2, CHST1, SEC61B, MTM1, TNFSF8, PPP2CB, MYF6, EGFR, QRICH1, OTUD4, EHMT2, ZBED11, PRMT5, MCL1, CAP2, TANK, RGS1, ARFGAP3, IL1R1, WARS1, STRA6, LYPD1, DEFB119, CIMAP3, FKBP1B, UQCC4, FLT3LG, HADHA, MTCH2, BPGM, SVOP, HTR3A, EFCAB11, FKBP14, CATSPERH, TMED2, OR4D2, GRAMD1C, BCL2L1, CXCL13, GALNT13, CRB1, MICAL3, PFKP, PCED1B, VTCN1, FBXO8, APOL1, UBD, THSD4, MS4A5, PBXIP1, COMMD7, RYR2, SURF4, INTS1, LEMD1, DUSP8, LETM2, YEATS2, FERRY3, OR11H12, KCNJ11, MYLK3, APCDD1L, KPTN, PDPN, MDFIC, LRIG1, TNF, HPGD, C1QTNF6, DCPS, GET4, FAM170A, BMP15, CST8, CMBL, B3GALT6, CDON, ALDH3A1, CXCL9, SCRN2, IL17A, INPP5D, C7orf25, MXRA5, SPAG1, ZBED8, PYGO2, TSPO2, FKBP6, ZNF646, AGBL4, BHLHE40, MAPK12, OR52I1, GTF3C6, GNPTAB, GBP5, TGM4, GARIN5A, KDM8, SPATA31F3, IMPG1, RCAN2, HIVEP1, MORC1, TMSB10, VIL1, DYNLT4, NEUROG1, CREG2, PACS1, PIM1, USP17L2, HAUS8, ARK2N, VPS11, SPMIP11, HYOU1, HOXA4, AGBL1, AANAT, DKK3, SPON1, ANKRD53, CR1, CRELD2, USP17L10, CD109, CR1L, NCR3, DOC2A, CCR8, KPNA2, IKBIP, FBXL20, FBXO2, ATG9B, SH3TC2, POTEB, IL32, GCM2, BAIAP2L1, PAICS, GOLGA6C, CDC6, PSMD14, OSR2, SLFN14, CRYGA, ZFP36L2, DUX4, ZBTB4, CCNE2, PRDX1, DUSP5, ZNF546, GCH1, LARP7, PSMB6, SEC23A, ACACB, MTHFD1, LBX2, OSM, IQUB, PDSS1, RALB, CNNM3, TSC22D1, ASCL5, ARID1B, TCP11, H4C6, ITGA4, SORL1, GBP4, CDK5R1, CDKL5, EPYC, DIAPH3, KIR2DL4, SNX33, MRPL24, C1orf105, PITPNB, BRS3, PPM1E, SMOC2, PARPBP, PCDHB1, TMEM39B, TMEM200A, PIH1D2, MFAP5, FMN1, BMP2, NUTM2F, OR8B12, TADA2B, MISO1, LTBP3, STAT1, TXN, PDHA1, SGSM3, RPIA, ACER1, CTSC, PRR12, DUS3L, FSHB, OGN, GRM7, XBP1, CACYBP, POMP, IRF1, CNPY1, PRAMEF20, CORO6, OR5T2, GJB3, GPR171, DPT, ATXN7L1, WRN, ZNF326, TAS2R7, DRP2, PRDX6, TNFRSF9, MANSC1, KNL1, ACOT1, ESRP1, ITGA5, CCDC15, MGAT4B, WDR4, SLC27A2, LARP1B, BCL9L, H4C2, FRK, CDK6, DNAJC4, IL2RA, TMEM17, CMTM6, FAM241A, POU3F4, C16orf89, RAP2A, DUSP16, IL22, APOL2, THOC6, GABRP, PIGV, DNAJB11, KRT5, MANF, TSSK3, NUDCD1, SLC6A18, KRTAP22-2, FLOT2, IRF4, GPR3, UBL4B, MTHFD2, C10orf90, VAMP4, CEP68, ENO1, PPP4R4, BYSL, CEACAM1, LYRM4, CA13, ZNF267, SEMA6C, ZNF653, CD80, CISH, SEC61A1, PSMD7, SIPA1, CDKL2, ARPP21, PTGER2, PRAMEF25, NDUFA9, MYBL1, ADAM19, SPG11, PSG2, URB2, TNFRSF4

Column: Table2.xlsx-F_T_cells_CCL20_IL-32-Gene_Symbol
Genes (295): CYP4F3, YEATS2, OR5T2, CDKL5, TTC6, CPXM2, LUM, CYB5D2, GREM1, ENPEP, DSPP, PHACTR3, MCF2L, CEP164, PRDM5, KAT2B, KRTAP4-3, FANCD2OS, H4C16, MPP2, SMIM23, C11orf87, ZNF646, CPN1, OR2J1, PRLHR, TMEM74, USP12, MS4A5, IGDCC3, MAS1L, AJAP1, KLK4, OR6S1, DKK2, NCBP1, CNTNAP5, SCRIB, SLC25A2, GDAP1L1, LCA5, ZNF546, ITGA7, LGALSL, THAP9, OR9A2, KRT20, C10orf90, REPIN1, ZFTA, OR1J2, ITIH1, TICAM1, CDC42, GET4, ZNF468, DCUN1D2, CNTNAP3B, DOC2A, RFLNA, FAM184A, BCL2L14, GALNT8, VSNL1, HSPA4L, PRTFDC1, OTOS, GPR3, KRTAP20-3, SULT1B1, CRK, ASB15, OR5A2, PRAP1, NLRP10, IBSP, HTR2C, FAM78B, HHAT, MMP24, PCDHB10, SEMA6D, GLI1, SPATA31F3, CDH20, RFX4, CSPG5, TRIM43, ZNF664, PAGE2, KPRP, OR2F1, ZNF493, JOSD2, INPP5D, LAMB4, LURAP1L, EPHA3, BUB1B, SLC7A9, OMD, FBXO38, ZNF572, H1-7, CT55, ABCA12, DYNLT4, HLX, LYPD1, ACKR2, PAH, CSRP2, BRME1, TPM1, GPT2, DRC7, ZNF677, SOX30, CIMAP3, DET1, GPX3, SAG, PRKG2, DLK1, TMEM44, UMODL1, DYNC1I1, GAS6, NPY2R, GPM6B, SPRR2G, CAP2, KNL1, ADAMTS13, NANOS2, ADAM11, CLEC4G, KCNK7, MYH15, ARHGEF10, OR4S2, ZAR1L, SNAPC4, CHTF8, KEL, PAIP2B, LAMC2, SFN, OR1K1, EVX2, SUGP1, JAZF1, STXBP5L, SIK1, RSPH10B2, PAPPA, KATNAL2, PLAG1, SCFD1, PIGV, PIH1D2, ASCL5, ZP1, SOX5, PRKACG, TGM4, ZNF501, MUC5B, ELP4, FKBP6, OR5M3, MS4A4E, NALF1, TSPY2, POTEB, OSBPL6, ZNF500, KCNQ5, SLC49A3, SPTBN2, DEFB119, CMBL, LCE6A, DEFB116, GABRR2, LVRN, H1-6, NKX2-1, COL24A1, CLASRP, LPA, FANCI, LARGE1, MSI1, LRP2BP, MIEF2, RHD, SELENOP, HMBS, ZNF660, PDILT, TCP11, PRAMEF9, TSPO2, SPINK9, RERG, SLC12A1, GARIN5A, HS3ST4, PRIM2, TFEC, RBFOX3, SNRPD3, USP17L10, AKAP14, OR6V1, TASOR2, ESX1, HDAC3, IMPACT, GPR143, PPA2, FGF17, HUS1B, CRYGA, CDC25C, CMTM5, PDZRN3, ZNF93, DCDC1, CRADD, OXER1, NTRK3, IGSF3, SULF2, KCNT2, ITGA10, INAVA, AKAP4, SUGCT, PCBD2, KCNK10, INF2, WNT5B, PRLH, RIPPLY1, NUDT22, TRIM49C, SHANK1, TM4SF4, DNAI3, NHS, GRIK1, BCAR3, WDR49, FAM167A, S100A14, PRAMEF18, PRDX6, SLC25A25, CCDC138, LCN10, CDH4, LRIG1, DPT, TAFA1, CREG2, TYW2, ARSF, CLUL1, PWWP2B, USP17L2, CYP2C19, MLLT10, FRMD5, MND1, THSD4, ISLR, FDXR, SELENOM, TMEM191B, ACTRT3, ABO, ANKRD20A1, AQP12A, C6orf15, COMP, PCDHB3, CABYR, ARHGEF3, ARPP21, MORC1, SALL2, PIF1, SIPA1

Column: Table2.xlsx-G_T_cells_CXCL8_IL-15-Gene_Symbol
Genes (432): ANKRD53, OR8I2, MPZ, CEP68, NOXRED1, PPP2CB, ZNF44, RIN1, PCED1B, ASB17, CXCL9, TRIM58, MON1A, COL21A1, CIAO2B, IL2RA, SZRD1, FEZF1, DIAPH3, SLC35F2, NDEL1, ANK1, CCDC137, GBP1, PRM3, DUSP5, INPP5D, B3GALT4, UBE2N, SALL1, TUBA4B, SNX10, ZC2HC1A, C6orf15, HSPE1, EPYC, CNTNAP3B, LTA, ZSCAN29, TRIM60, ENO1, ACOD1, IDO1, SPACA9, CD109, S100A14, TNFSF8, GTPBP6, GPA33, PEX5L, PARPBP, RERG, DRG2, HHATL, CLCNKA, TRIM48, RBM15B, PRPH, IGSF3, ANKS3, SOCS1, COL24A1, MDH1, DCPS, FEN1, PSMC1, RIMS3, PSMD14, MAGEB3, TNFRSF9, CDH17, MAN1A1, PPIL1, CNBD2, SPON1, APIP, PLIN5, LPIN2, KIAA0040, KLF10, MXRA5, CCND2, TANK, MDFIC, PACS1, TAP1, RALB, ZBTB4, FTSJ1, TM4SF4, MND1, CFAP298, ZFP36L2, BPGM, NDUFA9, TNFRSF4, POMP, MB21D2, C19orf12, IKZF4, VDAC1, CNTNAP5, EEIG1, SUN3, INPP4B, INTS1, C1GALT1C1, STAT1, PRAMEF18, COX7B, WARS1, TAB2, ZNF777, CCDC15, MOCOS, MISO1, PDE7A, FAM184A, PMCH, TIMM29, YEATS2, FSIP1, ZNF267, DYNLT4, IFNG, NUDCD1, SEC61A1, ZNF763, KCTD15, SNED1, UPP1, GBP4, ABCA12, COMP, NPY2R, CHL1, CABIN1, MPP2, BSCL2, DOCK10, EVX2, FLT3LG, RNF157, SOCS2, SFRP2, FBXL20, ZNF619, IRF4, GALNT9, WFDC5, ATP6V1D, ROPN1L, C10orf90, AGPS, MLIP, FAM8A1, PLK5, BIRC7, AGBL4, PIGV, CBLN3, ITGA4, TFG, LRRIQ4, MRPL16, PLCD3, MUC19, BCL2, ZNF660, APOL6, IMPG1, CSRP2, ADGRF4, TNF, HIVEP1, GALNT8, LGALSL, ERMN, ERVMER34-1, ANKRD30A, MORC1, SLC8B1, OR52A1, IRF1, VPS37D, IL32, TAP2, SNRPC, ZNF324B, TRAFD1, ZNF696, H1-6, ARPP21, CP, NSDHL, NR1D1, LRFN1, CRTAP, FOXP3, PLA2G12B, TMSB10, MTNAP1, PIK3R1, BEX3, ZNF71, PCDHB3, PRDM7, MYO1G, CCT5, EFCAB12, CLASRP, MFAP5, RNASE7, SLC25A25, SEC61B, MANSC1, PGAP1, TPRG1, POGLUT2, KRTAP22-2, FMN1, SPATA31F3, DNAJA3, OIP5, THOC6, HJURP, ACKR2, RPS6KA1, CIDEB, HYOU1, CNGB1, PRDX6, TSC22D1, CPEB2, POLR1A, ARK2N, PHACTR3, TTC6, ARHGEF3, RAP2A, DOC2A, MRPS27, LPA, GPX2, GRIA1, C12orf56, TXN, GPR171, BBS4, ANKRD22, RCAN2, ABHD14B, ITGA5, SPG11, SLC39A14, TIGIT, CEP97, GPR143, CT55, ZNF280C, THRA, KCNH4, DNAH5, DRC7, ABTB1, PAICS, CEACAM1, FAM131C, CISH, SAA1, CES4A, KDM8, PCDHB10, WDR64, SURF4, UBD, HDDC3, BYSL, TBC1D3, PDE1A, GNPTAB, IL17F, PDE4C, H2AC15, ID3, XBP1, SLC9A4, PSMD8, MCOLN3, LBX2, TOMM22, VANGL1, DAZ3, MRPL33, MAP2K5, GBP5, RCN1, LRRC38, NCBP1, PSMA3, SIPA1, PSMB3, PAPPA, TRAPPC11, ZDHHC3, AP3M2, PDZD2, VIPR1, PCYT1A, VPS26B, KLHDC4, PNMA8A, PPIE, MANF, LYRM4, ZNF462, PIM1, SLC7A9, TRIM74, CD274, HPGD, C1QTNF6, S100A5, NDUFV2, PTGER2, TCF4, PCGF5, APOL2, GOLGA1, CFAP54, TSACC, CEL, IL22, KRTAP10-9, OR2T29, ZDHHC22, DPPA5, TSSK3, HSFX1, CEACAM5, BCL2L1, CCR8, UTP11, SPINK5, ZNF546, COBL, PRDX1, CYP2C19, ACACB, ZXDB, RPP25, BRME1, PRDM1, ZNHIT2, PMVK, MYPN, HDAC5, PLA2G4D, BHLHE40, IL1A, TMEM200A, LCN1, MCF2L, GNG4, NLRP10, KCNK17, POLR2K, PNMA5, EIF3I, THSD4, COL23A1, MAK16, TAFA1, TJAP1, HHAT, OR2B11, C2orf81, CCNE2, SPAG16, CRELD2, SH3TC2, SPACA1, RGS1, EIF2A, SERPINH1, NQO1, HAPLN3, MIA2, SMPD3, SNX18, PXN, ELOVL6, MTHFD1, CCDC121, PLP1, FSD1L, AQP12B, TASOR2, DEPDC7, GRPR, TGM3, KHDC1, STARD4, RNF133, APOL1, ABO, OR1E1, PCDHB6, ADGRG3, CDK5R1, SLC6A11, PTPRN2, RPS15, FADS3, IL1R1, COL6A2, MGAT4B, GRAMD1A, SALL2, GBP6, ZKSCAN7, SSBP2, PSME1, OR10V1, TRIT1, CDK6, LTBP1, SLC1A5, VAMP4, SPATA31E1, IL17A, STYK1

Column: Table2.xlsx-H_T_cells_CXCL8_IL-32-Gene_Symbol
Genes (275): HDC, QRICH1, DCTPP1, TAFA1, SNCB, ANKRD35, ARSG, DEFB119, GPR3, BEX3, NMB, PLIN5, ABCG5, OR11G2, PCDHB6, CRACDL, PPP2R3B, NBN, OR52A1, LARP7, KCNJ13, MTARC1, CFAP46, PLA2G3, SPATA31C2, CTDNEP1, TTC6, MUC5B, DACH1, SP8, OR4S2, REEP6, ANKRD30B, KATNAL2, FUT1, C6orf58, MAD2L2, PRAMEF18, OR5D14, MORC1, SCFD1, DRP2, DISP2, BSCL2, RNPEPL1, NR2E3, HADHA, COX6B1, MELK, POU5F1, SIPA1, C9orf153, DDX41, ITGB1BP2, BMP15, CHCHD10, PARPBP, BOC, PPM1E, TM4SF5, MBL2, FBXO2, KCNU1, TMEM121, ACTMAP, SIX4, SHISA9, MDH1B, THAP4, CORO6, PITPNM2, KCNJ11, SGSM3, ZFHX3, GPR101, ECSCR, APOA5, FLNA, ZNF324B, PDCL2, MIA2, PPP1R18, SRL, CELSR2, LOC102724197, MISO1, ROGDI, MAGEB6, DSG3, LUM, ELP4, TM2D1, CHEK2, EHMT2, TOM1L1, NPRL3, FAT4, OLFML1, OR2C1, AP1M2, OXCT2, ERVV-1, TSSK3, CCDC121, ADAM18, CDC42, GPT2, RANGRF, PFDN5, HMBS, TBXA2R, COL1A1, DGKD, ILDR2, CCDC13, DNM1, LPA, TAF2, DNLZ, IGF2BP1, VSTM2L, PQBP1, CSK, SMIM10, ZNF596, LARP4B, FEZF1, INTS1, MRPS11, PSMC4, APH1A, KDM8, ZDHHC22, XRCC3, XRN2, ZBTB4, FRMPD4, NRP1, ZNF493, PACSIN3, HDHD3, PDZD2, TMOD2, AIP, OR52N4, NMBR, TBR1, MPP2, DUS3L, CTRB1, ETNPPL, POGZ, LIN28B, OR5T2, ZNF677, TMEM132C, PPP1R42, ZBTB9, DDX28, THSD4, SPATA31F3, ZSCAN5A, DBF4B, PACS1, ZP1, WDR93, TAS2R7, DDX25, RAD54B, P4HA2, FAM9A, LRRTM4, ZNF546, PPCDC, GNGT1, GRK5, USP5, ZNF777, DUX5, RRP12, MND1, KCTD15, CYB5D2, BCL7C, SCAND3, RFPL4B, CCDC102B, SPACA7, PIH1D2, OR5AU1, ORC6, TICAM1, EXOC3, KCNQ5, LBX2, ABCD2, FBL, HMG20B, APBB2, CSRP1, MMRN1, STS, ADAM11, AGBL4, VPS11, CDIPT, TGM4, HSD3B2, SLC12A1, OR52A5, HJURP, DUX4, WDR70, SLC5A8, HILPDA, CYP4Z1, OR52E6, TRIM48, AURKA, RBM15B, PRLHR, NRAP, PYCR1, PCBD2, TBC1D10B, STAM, SEMA6D, DYNLT4, OR51B6, GALNT8, LILRA5, JRK, FLOT2, IMPG1, KAT2B, LRFN1, GTPBP6, FLAD1, FGF17, SLC38A7, XKR9, HHIPL1, GDPD4, CYP4F3, ACSM2A, ZNF707, PYGB, SLC25A25, PRAMEF25, LCAT, STK24, PI4KB, CORO2B, KRTAP10-10, MGAT4B, SRGAP3, MANSC1, GRIN2A, KNL1, PRIM2, EFHB, RIPPLY1, CCDC138, TGM5, DRC7, PLAC1, GPATCH2, KCNIP3, CLEC2L, GET1, ALG13, OIP5, RPP25, ST6GAL2, DNAJC12
